Paper: PMC7243704
Gene lists read by software from the paper's tables and supplementary files (Rummagene). Names were converted to human gene symbols, whatever the organism studied; row order is not kept.

Column: fped-08-00256.nxml--Gene
Caption: top five results of each study selected in the current review are described in **Table 2**  Top five results of the four studies selectedALOX15HLA-DPA1GJA4POSTNLDLRAD3OR2B11TET1ATP9BLAMA5METTL1NTRK1PDE6AFBXL7NOS1APCOPS8GLB1KCNH2MSI2
Genes (18): ALOX15 ATP9B COPS8 FBXL7 GJA4 GLB1 HLA-DPA1 KCNH2 LAMA5 LDLRAD3 METTL1 MSI2 NOS1AP NTRK1 OR2B11 PDE6A POSTN TET1
